Paper: PMC4482623 (part 35 of 41)
Source: Rummagene, which extracts columns of genes from supplementary tables. Genes are given as human symbols even where the study used another organism, and not in the table's order.

Column: pone.0130743.s007.xls-Top_15-Unnamed_7
Genes (2421): AARS1 AATF ABCC1 ABCF1 ABI1 ABRAXAS1 ABRAXAS2 ABT1 ABTB1 ACAD11 ACAT2 ACBD6 ACLY ACP1 ACTL6A ACTL6B ACTN4 ACTR5 ACTR8 ADAM10 ADAP1 ADAR ADARB1 ADD1 ADD3 ADH5 ADH7 ADK ADNP ADRB2 ADRM1 AEBP2 AGAP3 AGFG1 AGPAT5 AHCY AHNAK2 AICDA AIPL1 AIRE AKAP11 AKAP17A AKIRIN2 AKT3 ALAD ALAS1 ALDH1B1 ALDH6A1 ALG11 ALG2 ALKBH1 ALKBH3 ALKBH5 ALKBH7 AMD1 ANAPC13 ANAPC16 ANGPT2 ANKHD1 ANKRD12 ANKRD17 ANKRD28 ANKRD42 ANKRD6 ANLN ANP32B ANP32E ANXA11 AP1AR AP3B2 APBB1 APBB2 APEH APEX1 APEX2 API5 APLF APLP2 APPBP2 APTX AQR ARFGAP1 ARFGAP2 ARGLU1 ARHGAP19 ARHGAP4 ARID1A ARID1B ARID2 ARID4A ARID4B ARID5B ARIH2 ARL2BP ARL3 ARL4A ARL4C ARL6IP4 ARNT ARPP19 ARVCF ASB8 ASB9 ASCC1 ASCC3 ASF1A ASF1B ASH1L ASH2L ASL ASNS ASPM ASRGL1 ASS1 ASXL2 ATAD2 ATAD5 ATE1 ATF2 ATF6B ATF7IP ATG3 ATM ATOX1 ATP1A3 ATP23 ATP2A3 ATP6V1D ATP6V1F ATPAF2 ATR ATRIP ATRX ATXN2 ATXN2L ATXN3 ATXN7 ATXN7L3 AURKAIP1 AXIN2 BABAM2 BACH1 BAG1 BAIAP2 BAP1 BARD1 BARX1 BASP1 BAZ1A BAZ1B BAZ2A BAZ2B BBS1 BCAS2 BCAT1 BCCIP BCL11A BCL3 BCL9 BCL9L BCLAF1 BCOR BDH1 BECN1 BEX1 BIN1 BLM BLMH BLOC1S2 BLZF1 BMAL1 BMI1 BMS1 BNIP1 BNIP3 BOK BOP1 BPTF BRAF BRCA1 BRCA2 BRCC3 BRD2 BRD3 BRD4 BRD7 BRD8 BRDT BRF1 BRF2 BRIP1 BRIX1 BRMS1L BRPF1 BRSK1 BRWD1 BSN BTAF1 BTBD10 BTF3 BTG1 BUD13 BUD23 BUD31 BYSL C1D CA9 CAB39 CABIN1 CACNA1A CACYBP CALCOCO2 CAMK1 CAMK1D CAMKK2 CAND1 CAND2 CAPN2 CAPN7 CARMIL1 CARS1 CASZ1 CAVIN1 CBFB CBS CBX1 CBX3 CBX8 CCAR1 CCDC106 CCDC110 CCDC86 CCHCR1 CCNA2 CCNB1IP1 CCNB2 CCNC CCND3 CCNDBP1 CCNF CCNG1 CCNH CCNL1 CCNO CCNT1 CCNT2 CCNY CD2BP2 CDAN1 CDC14B CDC25A CDC25C CDC40 CDC42SE2 CDC45 CDC5L CDC6 CDC7 CDC73 CDCA7L CDK12 CDK13 CDK20 CDK2AP1 CDK7 CDK8 CDK9 CDKN2AIP CDKN2C CDR2 CDT1 CDV3 CDYL CEBPG CEBPZ CECR2 CELF1 CELF2 CENPI CENPW CEP164 CEP290 CEP350 CEP97 CEPT1 CETN2 CFAP45 CFL1 CFL2 CHAF1A CHAF1B CHCHD3 CHD1 CHD1L CHD2 CHD4 CHD6 CHD7 CHEK1 CHEK2 CHFR CHRAC1 CHTF18 CHTF8 CIAO3 CIAPIN1 CIB1 CIC CIITA CILK1 CINP CIRBP CIRSR CKS1B CLCC1 CLIC1 CLIC2 CLK1 CLK2 CLSPN CLSTN1 CMAS CMBL CMIP COASY COIL COMMD1 COMMD5 COPS2 COPS3 COPS4 COPS5 COPS6 COPS7A COPS7B COPS8 COQ7 COTL1 COX4I1 CPE CPS1 CPSF1 CPSF2 CPSF3 CPSF4 CPSF6 CPSF7 CRBN CRCP CREB1 CREB5 CREBBP CREG1 CREM CRIPTO CRK CRNKL1 CRTC1 CRY1 CRY2 CRYM CSE1L CSTA CSTB CSTF1 CSTF2 CSTF2T CSTF3 CTBP2 CTCF CTDSP1 CTDSP2 CTDSPL CTNNBIP1 CTNNBL1 CTNND2 CTR9 CTSA CTSB CUEDC2 CUL3 CUL4B CUTC CWC15 CWC22 CWC27 CXXC1 DAB2 DACH1 DACT1 DAG1 DARS1 DARS2 DAZAP1 DBF4 DBR1 DCAF1 DCAF13 DCAF17 DCAF6 DCAF7 DCLRE1A DCLRE1C DCPS DDB1 DDB2 DDI2 DDX1 DDX11 DDX17 DDX18 DDX19A DDX19B DDX21 DDX23 DDX24 DDX27 DDX31 DDX3X DDX4 DDX41 DDX42 DDX46 DDX47 DDX5 DDX50 DDX51 DDX52 DDX54 DDX56 DDX6 DEAF1 DECR1 DEDD DEK DENND4A DET1 DFFA DFFB DGCR8 DGKQ DGKZ DHCR7 DHPS DHX15 DHX16 DHX33 DHX35 DHX36 DHX38 DHX8 DHX9 DIAPH2 DIDO1 DIP2A DIP2B DIP2C DKC1 DLC1 DLGAP5 DMAP1 DMC1 DNA2 DNAJB1 DNAJB11 DNAJB4 DNAJB6 DNAJC2 DNAJC7 DNAJC8 DNMT1 DNMT3A DNMT3B DNTT DNTTIP1 DOHH DONSON DOT1L DPF1 DPF2 DPF3 DPH1 DPP8 DPY30 DR1 DRAP1 DRG1 DSCC1 DSTYK DTD1 DTX2 DUSP1 DUSP11 DUSP12 DUSP22 DUSP23 DUSP6 DXO DYNLT3 DYRK1A DYRK1B DYRK2 E2F3 E2F4 E2F5 E2F6 E4F1 EAF1 EAF2 EAPP EBNA1BP2 ECD ECPAS ECT2 EDF1 EDNRA EDNRB EED EEF1A2 EEF1B2 EEF2 EEFSEC EFCAB6 EFTUD2 EGR1 EGR2 EHD2 EHD3 EHD4 EHMT1 EHMT2 EI24 EIF1AD EIF2AK4 EIF2B2 EIF2B3 EIF2B4 EIF2S2 EIF2S3 EIF3B EIF3C EIF3D EIF3F EIF3H EIF3I EIF3L EIF5 EIF5B EIF6 ELAC2 ELK3 ELL ELL2 ELOA ELOF1 ELP1 ELP2 ELP3 ELP4 EMD EME1 EMG1 ENC1 ENSA ENY2 EP300 EP400 EPB41L2 EPC1 EPC2 EPN1 EPN3 EPS15L1 ERCC1 ERCC2 ERCC3 ERCC4 ERCC5 ERCC6 ERCC8 ERG ESCO2 ESD ESF1 ESR1 ESRP1 ESRP2 ESS2 ETF1 ETHE1 ETS1 ETV1 ETV4 ETV6 EVI5 EWSR1 EXO1 EXO5 EXOC2 EXOC4 EXOC5 EXOSC10 EYA1 EZH1 EZH2 FADS1 FAM110B FAM120B FAM32A FAM50A FAM76B FAN1 FANCD2 FANCI FANCL FANCM FARSA FARSB FAT1 FBH1 FBL FBP1 FBXL4 FBXO11 FBXO22 FBXO25 FBXO3 FBXO32 FBXO38 FBXO7 FBXO8 FBXW7 FEM1B FEN1 FERMT2 FGF12 FGFR4 FHOD1 FIBP FIGNL1 FKBP3 FKBP4 FKBP5 FLCN FLII FMR1 FNBP4 FOXF2 FOXK1 FOXM1 FOXN2 FRA10AC1 FRG1 FSTL3 FTO FTSJ3 FUBP1 FUBP3 FUS FXR1 FYRD1 FYTTD1 G3BP1 GABPA GABPB1 GADD45G GALE GAR1 GART GATA3 GATA4 GATAD2A GATAD2B GBE1 GCAT GCC2 GCK GCLC GCM1 GDA GEMIN8 GEN1 GET1 GET4 GFI1B GINS1 GINS2 GINS3 GINS4 GIT2 GLE1 GLI2 GLIS2 GLRX5 GLYR1 GM2A GMCL1 GMEB1 GMPS GNAQ GNB5 GNL2 GNL3 GNL3L GNPTAB GOLGA3 GON4L GPATCH1 GPBP1 GPBP1L1 GPKOW GPRASP3 GPS1 GPS2 GPSM2 GRK5 GRM1 GRWD1 GSS GSTP1 GTF2A1 GTF2A1L GTF2A2 GTF2B GTF2E1 GTF2E2 GTF2F1 GTF2H1 GTF2H2 GTF2H3 GTF2H4 GTF2H5 GTF3A GTF3C1 GTF3C2 GTF3C3 GTF3C4 GTF3C5 GTF3C6 GTPBP10 GTPBP3 GTPBP4 GZMA H1-0 H2AC13 H2AC15 H2AC21 H2AC7 H2AJ H2AX H2AZ1 H2AZ2 H3-3B H4C14 HABP4 HADH HAND2 HARS1 HAT1 HAUS7 HBP1 HCFC1 HCFC2 HDAC10 HDAC2 HDGF HDLBP HEATR1 HECTD1 HECTD2 HECTD3 HECW1 HECW2 HELLS HELQ HELZ HERC4 HEXIM1 HHEX HINFP HIPK1 HIPK2 HIRA HIRIP3 HIVEP1 HIVEP2 HLTF HMBS HMG20A HMGB1 HMGB3 HMGN1 HMGXB4 HNF1B HNF4A HNF4G HNRNPA0 HNRNPA2B1 HNRNPA3 HNRNPAB HNRNPF HNRNPH2 HNRNPH3 HNRNPK HNRNPL HNRNPM HNRNPR HNRNPU HNRNPUL1 HOPX HOXA2 HOXB13 HOXB4 HOXB7 HOXC10 HOXC13 HOXC4 HOXC6 HP1BP3 HRAS HSBP1 HSF1 HSF2 HSF4 HSPA2 HSPA4 HSPA4L HSPA5 HSPH1 HTATIP2 HTATSF1 HUS1 HUS1B HUWE1 HYLS1 IBTK ICE2 IFRD1 IFT38 IFT74 IGF2BP2 IGF2R IGHMBP2 IK IKBKB IKBKG IKZF2 IL16 ILF2 IMMP2L IMP3 IMP4 INF2 ING1 ING2 ING3 ING4 ING5 INO80 INO80B INO80C INO80D INO80E INTS1 INTS10 INTS11 INTS12 INTS2 INTS3 INTS4 INTS5 INTS7 INTS8 INTS9 INVS IP6K2 IPMK IPO11 IPO13 IPO4 IPO5 IPO7 IPO8 IPO9 IPPK IQGAP1 IRAK3 IRF5 IRF6 IRF8 IRX4 ISL1 ISL2 ISOC2 ISY1 ISYNA1 ITCH ITM2B ITPA ITPR3 IVNS1ABP IWS1 JAK1 JARID2 JAZF1 JMJD1C JMJD6 JPT1 JUP KANK1 KAT2A KAT2B KCNH2 KCTD10 KCTD13 KDM1A KDM1B KDM2A KDM2B KDM3A KDM3B KDM4A KDM4B KDM4C KDM4D KDM5A KDM5B KDM5C KDM6A KDR KEAP1 KHDRBS2 KHDRBS3 KIF14 KIF1A KIF20A KIF20B KIF23 KIFC1 KIN KLF10 KLF4 KLF5 KLF6 KLF9 KLHDC2 KLHL20 KLHL7 KMT5A KMT5C KPNA1 KPNA4 KPNA6 KPNB1 KRR1 L3MBTL1 L3MBTL3 LANCL1 LARP7 LARS1 LAS1L LCORL LEMD2 LEMD3 LEO1 LGALS7 LIG1 LIG3 LIG4 LIMD1 LIMK2 LIN37 LIN52 LIN54 LIN9 LMNB2 LMO4 LMO7 LONP2 LPP LRRC59 LRWD1 LSG1 LSM10 LSM11 LTA4H LTV1 LUC7L LUC7L2 LUC7L3 LYAR LYRM4 MACO1 MACROH2A1 MACROH2A2 MAEA MAGI3 MAGOHB MAK MAK16 MALT1 MAN1A2 MAP2 MAP2K1 MAP3K2 MAP3K7 MAP7D3 MAPK15 MAPK4 MAPKAPK2 MAPKAPK5 MASTL MAT2A MATR3 MAU2 MAX MBD4 MBD5 MBIP MBNL1 MBNL3 MCC MCM10 MCM2 MCM3 MCM3AP MCM4 MCM5 MCM6 MCM7 MCM8 MCM9 MCRS1 MDC1 MDM4 MDN1 MEAF6 MECOM MED1 MED10 MED11 MED12 MED13 MED13L MED14 MED15 MED16 MED17 MED18 MED19 MED20 MED21 MED22 MED23 MED24 MED25 MED26 MED27 MED28 MED29 MED30 MED31 MED4 MED6 MED7 MED8 MED9 MEF2A MEF2C MEF2D MEMO1 METTL1 METTL14 METTL3 MEX3C MGMT MGST1 MGST3 MIB1 MIDN MIER1 MIER3 MIF4GD MINDY3 MITF MKI67 MKNK2 MKX MLF1 MLF2 MLH1 MLH3 MLLT1 MLLT10 MLST8 MLX MNAT1 MND1 MNT MOB2 MOCS1 MOCS2 MOCS3 MORC3 MORF4L2 MPG MPHOSPH10 MPHOSPH6 MPHOSPH8 MPHOSPH9 MPI MRE11 MRM2 MRPS14 MRPS15 MRPS23 MRTFA MRTO4 MSH2 MSH3 MSH4 MSH5 MSH6 MSI1 MSL1 MSL3 MSN MSRA MTA1 MTDH MTF1 MTF2 MTG1 MTMR2 MTPAP MTREX MUL1 MUS81 MUTYH MVD MVK MVP MXD1 MXD3 MXD4 MXI1 MYB MYBBP1A MYBL1 MYBL2 MYC MYCBP MYCBP2 MYEF2 MYH7 MYNN MYO18B MYOCD MYOF MYOG MYSM1 MYT1 N4BP1 NAA10 NAA15 NAA16 NAA20 NAA35 NAA38 NAB1 NAB2 NACC1 NADK NADSYN1 NAE1 NAF1 NAIF1 NAP1L1 NAP1L2 NAP1L4 NARF NASP NAT10 NAV2 NAV3 NBN NCAPD3 NCAPG2 NCAPH2 NCLN NCOA4 NCOA5 NCOA7 NCOR1 NDOR1 NEDD8 NEIL1 NEIL3 NEK1 NEK7 NEK9 NEUROD1 NF1 NF2 NFIA NFRKB NFS1 NFU1 NFX1 NFXL1 NFYA NFYB NFYC NGDN NGFR NHEJ1 NHERF2 NHP2 NIBAN1 NIFK NIP7 NIPBL NKAP NKRF NKX2-2 NKX3-2 NLE1 NLK NMD3 NMI NMNAT1 NMRAL1 NOB1 NOC2L NOC3L NOC4L NOL10 NOL11 NOL6 NOL8 NOLC1 NOM1 NONO NOP10 NOP14 NOP16 NOP2 NOP53 NOP56 NOP58 NOTCH2 NOVA1 NPAT NPEPPS NPM3 NQO2 NR0B2 NR1D2 NR2C1 NR2C2 NR2E1 NR2E3 NR3C2 NR4A2 NR4A3 NR5A2 NRBF2 NRBP1 NRF1 NSA2 NSD1 NSD2 NSD3 NSMCE1 NSMCE2 NSMCE3 NSMCE4A NSMF NTAQ1 NTRK1 NUB1 NUBP2 NUCKS1 NUCLEOLIN NUDCD1 NUDT21 NUDT5 NUFIP1 NUFIP2 NUMB NUP153 NUP155 NUP188 NUP205 NUP210 NUP35 NUP42 NUP50 NUP54 NUP58 NUP62 NUP93 NUSAP1 NVL NXF2 NXF3 NXT1 NXT2 ODC1 OFD1 OGA OGFOD1 OGG1 OLA1 OLIG2 OSBPL1A OSBPL3 OSR1 OTUD7B OXR1 P3H1 P3H4 PA2G4 PABPC4 PABPN1 PAF1 PAFAH1B1 PAFAH1B2 PAK1IP1 PAK2 PAK5 PAPOLA PARD6B PARG PARK7 PARP1 PARP14 PARP16 PARP2 PARP3 PARP4 PASK PATL1 PAX3 PAX5 PAX6 PAX7 PAXIP1 PBRM1 PBXIP1 PCBP3 PCF11 PCGF1 PCGF3 PCGF5 PCIF1 PCLAF PCNA PCNP PDC PDCD2 PDCD5 PDCD7 PDE4DIP PDLIM1 PDPK1 PDX1 PDXK PDZD2 PELI1 PELO PELP1 PER1 PER2 PES1 PFAS PFDN1 PFDN6 PGAM2 PGD PGK1 PGLS PGM2 PGM3 PGRMC1 PHAX PHF10 PHF12 PHF19 PHF2 PHF20 PHF3 PHF5A PHF6 PHF7 PHF8 PHIP PHLPP2 PHTF2 PIAS1 PIAS2 PIAS3 PIAS4 PICALM PIK3C2A PIK3CB PIM1 PIN1 PINX1 PIR PISD PITX3 PKD1 PKMYT1 PKN2 PKP1 PKP2 PKP3 PLAGL2 PLCG1 PLEKHA1 PLEKHA2 PLEKHO1 PLIN2 PLK3 PLRG1 PMS1 PMS2 PNKD PNKP PNN PNO1 PNRC2 POGK POLA1 POLA2 POLD1 POLD2 POLD3 POLD4 POLDIP3 POLE POLE2 POLE3 POLE4 POLH POLI POLK POLL POLN POLR1A POLR1B POLR1C POLR1D POLR1E POLR1F POLR1G POLR1H POLR2A POLR2B POLR2D POLR2E POLR2F POLR2G POLR2H POLR2I POLR2J POLR2K POLR2L POLR3A POLR3B POLR3C POLR3D POLR3E POLR3F POLR3G POLR3H POLR3K PON2 POP1 POP4 POP5 POP7 POT1 POU2F1 POU2F2 POU3F2 PPA1 PPAN PPAT PPHLN1 PPIA PPID PPIE PPIG PPIH PPIL1 PPIL2 PPIL3 PPIL4 PPIP5K1 PPL PPM1D PPM1G PPP1R10 PPP1R12B PPP1R13B PPP1R7 PPP1R8 PPP1R9B PPP2R5A PPP2R5C PPP3CA PPP4R3B PPP6R1 PPP6R3 PPT1 PPWD1 PQBP1 PRC1 PRCC PRDM1 PRDM16 PRDM4 PREB PREP PRIM1 PRIM2 PRKD1 PRKD3 PRKDC PRKRIP1 PRP4K PRPF18 PRPF19 PRPF3 PRPF31 PRPF38A PRPF39 PRPF4 PRPF40A PRPF6 PRPF8 PRUNE1 PRUNE2 PSAT1 PSMC3IP PSME1 PSME3IP1 PSMG2 PSPC1 PTAFR PTBP1 PTBP2 PTGS2 PTHLH PTOV1 PTPA PTPN13 PTPN14 PTPN2 PTPN22 PTPN23 PTPRE PTTG1IP PUF60 PUM3 PURA PURB PURG PUS1 PUS3 PWP1 PWP2 PYCARD PYGO2 PYM1 QKI QSOX2 QTRT1 RAB3GAP1 RAC2 RACGAP1 RACK1 RAD1 RAD17 RAD18 RAD23A RAD23B RAD50 RAD51 RAD51AP1 RAD52 RAD54B RAD54L RAD54L2 RAD9A RAD9B RAE1 RAF1 RAG2 RAI14 RAMAC RANBP1 RANBP3 RANBP6 RANGRF RASSF1 RASSF2 RB1CC1 RBBP4 RBBP5 RBBP6 RBBP8 RBL1 RBL2 RBM10 RBM12 RBM14 RBM15 RBM15B RBM17 RBM19 RBM22 RBM23 RBM24 RBM25 RBM28 RBM3 RBM34 RBM38 RBM39 RBM4 RBM42 RBM45 RBM47 RBM4B RBM5 RBM6 RBMS1 RBMS2 RBMX RBMXL2 RBPJ RCAN1 RCBTB1 RCC1 RCHY1 RCOR1 RCOR3 RDM1 REC8 RECQL RECQL4 RECQL5 RERE RETSAT REV1 REV3L REXO2 REXO4 RFC1 RFC2 RFC3 RFC4 RFC5 RFWD3 RGN RGS10 RGS12 RGS2 RGS20 RGS7 RICTOR RIDA RIF1 RING1 RIOX2 RLF RLIM RMI1 RNASEH1 RNASEH2A RNASEH2B RNASEH2C RNF10 RNF11 RNF111 RNF13 RNF14 RNF146 RNF180 RNF2 RNF20 RNF216 RNF34 RNF4 RNF6 RNF7 RNF8 RNGTT RNMT RO60 ROCK2 RORA RP9 RPA1 RPA2 RPA3 RPA4 RPAIN RPAP1 RPAP2 RPF1 RPF2 RPIA RPL10A RPL12 RPL13 RPL13A RPL14 RPL15 RPL17 RPL18 RPL18A RPL19 RPL21 RPL22 RPL24 RPL26 RPL27 RPL27A RPL28 RPL30 RPL31 RPL32 RPL34 RPL35A RPL37 RPL37A RPL38 RPL6 RPL7 RPL7A RPL8 RPLP1 RPLP2 RPP21 RPP25 RPP30 RPP38 RPP40 RPRD1A RPRD1B RPRD2 RPS11 RPS12 RPS16 RPS18 RPS19BP1 RPS20 RPS21 RPS23 RPS26 RPS27L RPS28 RPS29 RPS4X RPS5 RPS6KA5 RPS8 RREB1 RRM2B RRN3 RRP1 RRP12 RRP15 RRP36 RRP8 RRP9 RRS1 RSBN1 RSBN1L RSF1 RSL1D1 RSL24D1 RSRC1 RTEL1 RTF1 RUFY2 RUNX1T1 RUNX3 RUVBL1 RUVBL2 RWDD3 RYK S100A13 S100P SACS SAE1 SAFB SAFB2 SALL1 SALL2 SALL3 SAMD4B SAMHD1 SAP130 SAP18 SAP30L SARNP SART3 SATB1 SBDS SBF1 SCAMP2 SCAPER SCML2 SCNM1 SDAD1 SDCBP SEC24C SELENBP1 SENP1 SENP6 SERBP1 SERF2 SERTAD2 SERTAD3 SESN1 SESN2 SESN3 SETD1A SETD1B SETD2 SETD3 SETD6 SETD7 SETDB1 SETMAR SETX SF1 SF3A1 SF3A2 SF3A3 SF3B1 SF3B2 SF3B3 SF3B4 SF3B5 SFPQ SGF29 SGO2 SH3BGRL SH3BGRL2 SH3BP4 SH3GLB2 SHH SHISA5 SHOC2 SHPRH SHQ1 SIGMAR1 SIK2 SIM2 SIN3A SIN3B SINHCAF SIRT2 SIRT6 SIRT7 SIVA1 SIX1 SKIC2 SKIC3 SKIC8 SLC11A2 SLC25A22 SLC25A26 SLC2A1 SLC30A9 SLC4A1AP SLTM SLU7 SMAD5 SMAP2 SMARCA1 SMARCA4 SMARCA5 SMARCAD1 SMARCAL1 SMARCB1 SMARCC1 SMARCC2 SMARCD1 SMARCD2 SMARCD3 SMARCE1 SMC5 SMC6 SMCHD1 SMCR8 SMG1 SMG5 SMG7 SMNDC1 SMU1 SMUG1 SMURF2 SMYD3 SNAI2 SNAI3 SNAP29 SNAPC1 SNAPC2 SNAPC3 SNAPIN SNCAIP SND1 SNIP1 SNRK SNRNP200 SNRNP25 SNRNP27 SNRNP40 SNRNP48 SNRNP70 SNRPA SNRPA1 SNRPB SNRPB2 SNRPC SNRPD1 SNRPD2 SNRPD3 SNRPE SNRPF SNRPG SNTG1 SNU13 SNW1 SNX6 SOCS7 SON SORT1 SOX10 SOX30 SOX6 SOX9 SP4 SPAST SPATA2 SPEN SPG11 SPHK1 SPOP SPR SPRED1 SPTBN1 SRA1 SRCAP SREK1 SRF SRFBP1 SRP14 SRP19 SRPK1 SRPK2 SRRM2 SRRT SRSF1 SRSF10 SRSF11 SRSF12 SRSF2 SRSF3 SRSF4 SRSF5 SRSF6 SRSF7 SRSF9 SS18 SS18L1 SSB SSBP3 SSNA1 SSRP1 SSU72 SSX2IP STAG3 STAP1 STAU2 STIP1 STK17A STK17B STK35 STK36 STK38 STK38L STK39 STN1 STON2 STRBP STRN3 STX16 STXBP4 SUB1 SUDS3 SUFU SUGP1 SUMO1 SUN1 SUN2 SUPT16H SUPT3H SUPT4H1 SUPT5H SUPT6H SUPT7L SUPV3L1 SURF6 SUV39H1 SUV39H2 SUZ12 SVIL SWAP70 SYAP1 SYCP3 SYF2 SYMPK SYNE1 SYNPO2 SYTL2 SYVN1 TACC1 TADA1 TADA2A TADA2B TADA3 TAF1 TAF10 TAF11 TAF12 TAF13 TAF15 TAF1B TAF1C TAF1L TAF2 TAF3 TAF4 TAF4B TAF5 TAF5L TAF6 TAF6L TAF7 TAF7L TAF8 TAF9 TAF9B TALDO1 TAP2 TARBP1 TARBP2 TARDBP TATDN1 TAX1BP3 TBC1D1 TBC1D2 TBCA TBL1XR1 TBL3 TBP TBPL1 TBPL2 TBR1 TBX5 TBX6 TCEA1 TCEA2 TCERG1 TCF12 TCF21 TCF25 TCF7L2 TCOF1 TDG TDP1 TDP2 TDRD3 TEAD1 TEAD3 TEAD4 TELO2 TENT4A TENT4B TEP1 TERT TEX10 TEX11 TFAP2A TFAP2B TFAP4 TFCP2 TFDP1 TFDP2 TFIP11 TGS1 THAP1 THAP11 THAP12 THOC1 THOC2 THOC3 THOC5 THOC6 THOC7 THRAP3 THYN1 TIA1 TIAL1 TIMELESS TIPIN TJP2 TKFC TLE3 TLE4 TLK1 TLK2 TMBIM6 TMEM115 TMEM201 TMEM38B TMEM43 TMEM97 TMF1 TMUB1 TNFAIP1 TNIP1 TNKS TNKS2 TNPO2 TNPO3 TOB2 TOE1 TOP1 TOP2A TOP3A TOPBP1 TOR1AIP2 TOX2 TOX4 TP53BP1 TP53BP2 TP53RK TPI1 TPX2 TRA2A TRA2B TRAF4 TRAF6 TRDMT1 TREX1 TRIB2 TRIM23 TRIM33 TRIM45 TRIM47 TRIM55 TRIOBP TRIP11 TRIP12 TRIP13 TRIP4 TRMT5 TRMT6 TRMT61A TRNAU1AP TRO TRPS1 TRRAP TSC22D1 TSC22D4 TSEN15 TSEN2 TSEN34 TSEN54 TSFM TSHZ3 TSN TSNAX TSPYL5 TSR1 TTC5 TTF1 TTF2 TTLL5 TUBD1 TULP3 TUT4 TXN2 TXNDC9 TXNL1 TXNL4A TXNL4B TXNRD1 TYK2 TYRO3 U2AF1 U2AF2 UBA2 UBA3 UBA5 UBASH3B UBD UBE2B UBE2I UBE2L3 UBE2S UBE2T UBE2V2 UBE2Z UBE3A UBE3C UBE4B UBLCP1 UBN1 UBN2 UBOX5 UBQLN1 UBQLN2 UBR2 UBR4 UBR5 UBTF UBXN6 UCHL1 UCHL3 UCKL1 UFM1 UGDH UGP2 UHRF1 UNC45A UNC50 UNG UPF3A UPRT URB1 URGCP URM1 USF1 USF2 USP1 USP10 USP11 USP14 USP15 USP16 USP2 USP22 USP25 USP28 USP3 USP36 USP37 USP39 USP4 USP44 USP48 USP49 USPL1 UTP11 UTP14A UTP15 UTP18 UTP20 UTP23 UTP3 UTP4 UTP6 UTRN VDR VEZF1 VEZT VIRMA VPS26B VPS26C VPS37A VPS72 VRK2 VRK3 WAC WARS1 WBP11 WBP4 WDFY3 WDHD1 WDR11 WDR12 WDR13 WDR18 WDR26 WDR3 WDR36 WDR4 WDR43 WDR48 WDR5 WDR55 WDR74 WDR75 WDR82 WDR83 WDTC1 WEE1 WHR1 WRAP53 WRNIP1 WT1 WTAP WWC1 WWOX WWP2 XAB2 XPA XPC XPO4 XPO6 XPO7 XPOT XRCC1 XRCC2 XRCC5 XRCC6 YAF2 YAP1 YBX1 YBX2 YEATS2 YEATS4 YLPM1 YPEL2 YTHDC1 ZBED1 ZBTB10 ZBTB11 ZBTB17 ZBTB33 ZBTB38 ZBTB46 ZC3H12A ZC3H14 ZC3H15 ZC3H18 ZC3H3 ZC3H7A ZC3HC1 ZCCHC17 ZCCHC7 ZCCHC8 ZCRB1 ZEB1 ZEB2 ZFAND2A ZFHX3 ZFP36L2 ZFR ZFTRAF1 ZGPAT ZHX1 ZIC2 ZKSCAN5 ZMAT2 ZMAT3 ZMIZ1 ZMYM3 ZMYND11 ZMYND8 ZNF142 ZNF148 ZNF207 ZNF277 ZNF302 ZNF318 ZNF326 ZNF346 ZNF384 ZNF407 ZNF410 ZNF44 ZNF451 ZNF468 ZNF503 ZNF512 ZNF518B ZNF532 ZNF536 ZNF570 ZNF592 ZNF593 ZNF609 ZNF622 ZNF639 ZNF644 ZNF687 ZNF711 ZNF740 ZNF76 ZNF784 ZNF800 ZNF827 ZNF830 ZRANB1 ZRANB2 ZRANB3 ZRSR2 ZSCAN1 ZSWIM7 ZYX
